Paper: PMC11854450 (part 3 of 4)
Gene lists read by software from the paper's tables and supplementary files (Rummagene). Names were converted to human gene symbols, whatever the organism studied; row order is not kept.

Column: CB-006-D5CB00017C-s003.xlsm-2024_06_03_T2-Gene
Genes (2318): AAAS, AARS1, AARS2, AARSD1, ABCD3, ABCE1, ABCF1, ABCF2, ABCF3, ABHD16A, ABI3, ABRACL, ACAA1, ACAA2, ACAD8, ACAD9, ACADS, ACADVL, ACAP1, ACAT1, ACAT2, ACBD3, ACIN1, ACLY, ACO1, ACO2, ACOT7, ACOX1, ACSF2, ACSF3, ACSL3, ACSL4, ACSS1, ACTA1, ACTB, ACTBL2, ACTG1, ACTL6A, ACTN1, ACTN4, ACTR10, ACTR1A, ACTR2, ACTR3, ACTR5, ACTR6, ADA, ADAR, ADD1, ADD3, ADH5, ADISSP, ADK, ADO, ADPRS, ADRM1, ADSL, ADSS2, AFG2A, AFG2B, AFG3L2, AGAP2, AGK, AGL, AGO2, AGPS, AHCY, AHCYL2, AHSG, AIMP1, AIMP2, AIP, AIRIM, AK2, AKAP1, AKAP11, AKAP13, AKAP17A, AKAP8L, AKAP9, AKR1A1, AKR1B1, AKR7A2, ALAD, ALDH16A1, ALDH18A1, ALDH4A1, ALDH5A1, ALDH6A1, ALDOA, ALDOC, ALG3, ALKBH2, ALKBH5, AMMECR1L, AMPD2, AMPD3, ANAPC7, ANKFY1, ANKHD1, ANKLE2, ANKMY2, ANKRD17, ANKRD54, ANLN, ANP32A, ANP32B, ANP32E, ANXA1, ANXA11, ANXA2, ANXA6, ANXA7, AP1B1, AP1G1, AP2A1, AP2B1, AP3D1, APEH, APEX1, APIP, APPL1, APRT, AQR, ARAF, ARAP1, ARF1, ARF4, ARF5, ARFGAP1, ARFGAP3, ARFGEF2, ARHGAP17, ARHGAP25, ARHGAP30, ARHGAP4, ARHGAP45, ARHGDIA, ARHGDIB, ARHGEF1, ARHGEF18, ARHGEF2, ARHGEF6, ARHGEF7, ARID1A, ARID2, ARID5B, ARIH1, ARK2N, ARL2BP, ARL4C, ARL6IP1, ARL6IP4, ARMC6, ARMC8, ARPC3, ARPC4, ARPP21, ASH2L, ASMTL, ASPSCR1, ASRGL1, ASS1, ATAD1, ATF2, ATF7, ATF7IP, ATG3, ATG4B, ATG7, ATIC, ATOX1, ATP1A3, ATP2A2, ATP2C1, ATP5F1A, ATP5F1C, ATP5F1E, ATP5MF, ATP5PD, ATP5PO, ATP6V1A, ATP6V1B2, ATP6V1G1, ATP6V1H, ATXN10, ATXN2, ATXN2L, AUP1, AVEN, BABAM1, BABAM2, BAG3, BAG5, BAG6, BAP1, BAZ1A, BAZ1B, BCAP29, BCAS2, BCAS3, BCAT2, BCCIP, BCKDHB, BCLAF1, BDH1, BIRC6, BLM, BLMH, BLOC1S1, BLOC1S3, BLOC1S5, BLVRA, BMS1, BOD1L1, BOP1, BORCS6, BPNT1, BPTF, BRAT1, BRD4, BRD7, BRIX1, BTAF1, BTF3, BUB1, BUB1B, BUB3, BZW1, C11orf68, C15orf61, C18orf21, C1QBP, C1orf35, C2CD2L, C2orf69, C5orf22, C8orf33, C8orf82, C9orf78, CA8, CABIN1, CACUL1, CACYBP, CAD, CALCOCO2, CALR, CAMK2G, CAMLG, CAMSAP1, CAND1, CAND2, CANX, CAP1, CAPG, CAPN1, CAPN7, CAPNS1, CAPZA1, CAPZA2, CAPZB, CARM1, CARMIL2, CARS1, CASP2, CASP6, CASP7, CASP8, CASP9, CAST, CAT, CBFA2T2, CBFA2T3, CBL, CBX3, CBX4, CBX5, CBX8, CCAR1, CCAR2, CCDC25, CCDC9, CCDC91, CCDC97, CCND3, CCNH, CCNT1, CCP110, CCT2, CCT3, CCT4, CCT5, CCT6A, CCT7, CCT8, CCZ1B, CD2AP, CD2BP2, CDAN1, CDC123, CDC16, CDC34, CDC37, CDC40, CDC42, CDC5L, CDC73, CDCA8, CDK11A, CDK12, CDK2, CDK2AP1, CDK5, CDK6, CDK8, CDKAL1, CDKN1B, CDKN2AIP, CDT1, CEBPB, CELF1, CELF2, CENPB, CENPH, CENPV, CEP131, CEP170, CEP41, CEP44, CEP55, CEP57, CEP85, CEP97, CERT1, CFL1, CGGBP1, CHAF1A, CHAMP1, CHCHD3, CHD4, CHEK1, CHEK2, CHERP, CHI3L2, CHLSN, CHMP5, CHORDC1, CHRAC1, CHTF18, CHUK, CIAO1, CIAO2B, CIAO3, CIAPIN1, CIC, CIP2A, CISD1, CISD2, CKAP5, CLIC1, CLIC4, CLNS1A, CLPX, CLTB, CLTC, CLUH, CMPK2, CMSS1, CMTR1, CNBP, CNN2, CNOT1, CNOT10, CNOT12, CNOT2, CNOT9, CNP, COASY, COG1, COG7, COMMD10, COMMD2, COMMD6, COMT, COPA, COPB1, COPG2, COPS3, COPS4, COPS7B, CORO1A, CORO1B, CORO1C, CORO7, CPNE1, CPNE3, CPSF2, CPSF3, CPSF4, CPSF6, CPT1A, CRBN, CRKL, CRLF3, CRYBG1, CRYZ, CS, CSDE1, CSE1L, CSK, CSNK2A2, CSRP1, CSTB, CSTF2, CSTF2T, CSTF3, CTBP1, CTDP1, CTNNBL1, CTPS1, CTR9, CTSB, CTU1, CUL3, CUL4A, CUL5, CWC15, CWC27, CWF19L1, CWF19L2, CXorf38, CYC1, CYFIP2, DARS1, DAXX, DAZAP1, DBN1, DBNL, DBT, DCAF1, DCAF8, DCK, DCP1B, DCP2, DCTN1, DCTN3, DCTN4, DCTPP1, DCXR, DDA1, DDAH2, DDB1, DDB2, DDHD2, DDX1, DDX17, DDX19A, DDX20, DDX21, DDX24, DDX27, DDX39A, DDX39B, DDX3X, DDX42, DDX46, DDX5, DDX50, DDX51, DDX52, DDX54, DDX56, DDX59, DDX6, DDX60, DECR1, DECR2, DEK, DENND1C, DENND4A, DENND4C, DENR, DFFA, DFFB, DGCR8, DGKA, DHFR, DHPS, DHRS11, DHX15, DHX30, DHX36, DHX37, DHX8, DHX9, DIAPH1, DIAPH2, DIDO1, DIS3L2, DKC1, DLAT, DLD, DLG3, DLGAP5, DNAAF5, DNAJA1, DNAJA2, DNAJB1, DNAJB14, DNAJB4, DNAJC2, DNAJC21, DNAJC7, DNM1L, DNM2, DNMBP, DNMT1, DNTT, DOCK10, DOCK2, DOCK7, DOK1, DPF2, DPP3, DPP9, DPYD, DPYSL2, DR1, DSN1, DSTN, DTL, DTX3L, DTYMK, DUS1L, DUS2, DUS3L, DUT, DVL2, DYNC1H1, DYNLL1, E2F4, EAF1, ECHS1, ECI2, EDC3, EDC4, EEF1A1, EEF1A2, EEF1B2, EEF1D, EEF1E1, EEF1G, EEF2, EEFSEC, EFHD2, EFL1, EFTUD2, EGLN1, EHBP1L1, EHD1, EIF1, EIF1AD, EIF2B1, EIF2B3, EIF2B4, EIF2B5, EIF2D, EIF2S2, EIF2S3, EIF3A, EIF3B, EIF3CL, EIF3D, EIF3F, EIF3G, EIF3H, EIF3J, EIF3K, EIF3L, EIF3M, EIF4A1, EIF4E, EIF4EBP1, EIF4EBP2, EIF4G1, EIF4H, EIF5, EIF5A, EIF5B, ELAC2, ELAVL1, ELF2, ELL, ELMO1, ELOB, ELP2, ELP4, ENO1, ENOSF1, EP400, EPB41L2, EPDR1, EPRS1, EPS15, ERC1, ERCC3, ERCC5, ERI1, ERMP1, ERO1A, ERP29, ESD, ESS2, ESYT1, ESYT2, ETFB, ETHE1, ETS1, ETV6, EXOC1, EXOC2, EXOC3, EXOC5, EXOC6B, EXOC7, EXOC8, EXOSC1, EXOSC10, EXOSC4, EXOSC5, EXOSC6, EXOSC7, EXOSC9, EZH2, EZR, F8A1, FABP5, FAHD2B, FAM117B, FAM120A, FAM193B, FANCD2, FANCI, FARSA, FARSB, FASN, FASTKD4, FBL, FBXO22, FCHO1, FCSK, FDFT1, FER, FERMT3, FGFR1OP2, FH, FHIP2A, FHL1, FHOD1, FKBP1A, FKBP3, FKBP4, FKBP8, FLAD1, FLII, FLNA, FLNB, FLYWCH2, FMNL1, FMR1, FN3KRP, FNBP1, FNBP1L, FNBP4, FNTB, FOXK1, FRA10AC1, FRG1, FRYL, FTO, FTSJ1, FTSJ3, FUBP1, FUBP3, FXR2, FYTTD1, G3BP1, G6PC3, G6PD, GABPA, GABPB1, GAK, GALK1, GALNT2, GAMT, GANAB, GAPDH, GAPDHS, GAPVD1, GAR1, GART, GAS7, GATB, GATD1, GBE1, GBF1, GCAT, GCLM, GCN1, GDI1, GDI2, GEMIN2, GEMIN6, GEMIN7, GET3, GFM2, GFPT1, GIMAP4, GIMAP5, GINS3, GINS4, GIT1, GLIPR2, GLO1, GLOD4, GLRX, GLRX3, GLRX5, GLS, GLTP, GLUD1, GMDS, GMEB2, GMFG, GMIP, GMPPA, GMPPB, GMPS, GNAI2, GNAS, GNB1, GNB1L, GNB2, GNE, GNL1, GNL2, GNL3, GNL3L, GNPAT, GOLGA3, GOLGA4, GOLGB1, GOT1, GOT2, GPATCH1, GPATCH2, GPATCH8, GPHN, GPI, GPKOW, GPX1, GPX4, GRAP2, GRB2, GRHPR, GRIPAP1, GRK2, GRK3, GRPEL1, GRSF1, GRWD1, GSDMD, GSE1, GSK3A, GSK3B, GSPT1, GSPT2, GSR, GSTK1, GSTM1, GSTM3, GSTO1, GSTP1, GSTZ1, GTF2B, GTF2I, GTF3C1, GTF3C2, GTF3C5, GTSF1, GYS1, H3-3A, H3C1, H3C15, HADH, HADHA, HADHB, HAGH, HARS1, HAT1, HBS1L, HCCS, HCFC1, HCLS1, HDAC1, HDAC4, HDAC6, HDGF, HDGFL2, HDHD2, HDHD3, HDHD5, HDLBP, HEATR3, HEATR6, HECTD1, HECTD3, HENMT1, HERC1, HERC4, HERC5, HEXIM1, HEXIM2, HGH1, HGS, HIGD2A, HINT1, HIRIP3, HJURP, HK1, HK2, HLA-A, HLTF, HMCES, HMGB1, HMGB2, HMGB3, HMGCL, HMGCS1, HMOX2, HNRNPA1, HNRNPA2B1, HNRNPA3, HNRNPAB, HNRNPC, HNRNPD, HNRNPDL, HNRNPF, HNRNPH1, HNRNPH2, HNRNPK, HNRNPL, HNRNPLL, HNRNPM, HNRNPR, HNRNPU, HNRNPUL1, HNRNPUL2, HP1BP3, HPF1, HPRT1, HPS6, HSD17B10, HSD17B4, HSDL1, HSDL2, HSP90AA1, HSP90AB1, HSP90B1, HSPA4, HSPA4L, HSPA6, HSPA8, HSPA9, HSPD1, HSPH1, HTATSF1, HUWE1, IAH1, IARS1, IBA57, IDH1, IDH2, IDH3A, IDH3B, IFI16, IFI35, IFIT5, IGF2BP3, IKBKB, IKBKG, ILF2, ILF3, ILK, ILKAP, IMMT, IMPA1, IMPDH1, IMPDH2, INCENP, INF2, ING5, INO80E, INPP4A, INTS1, INTS13, INTS14, INTS4, INTS7, INTS9, IPO4, IPO5, IPO7, IQGAP1, IQGAP2, IRAK4, IREB2, IRF2, IRF2BP1, IRF2BP2, IRF2BPL, IRF3, ISCU, ISG15, ISG20L2, IST1, ITFG2, ITGB2, ITK, ITPA, IWS1, JOSD1, JPT2, KANSL1, KANSL3, KARS1, KATNB1, KBTBD11, KCNAB2, KCTD5, KDM1A, KDM2A, KDM3A, KDM3B, KDM5C, KDM8, KDSR, KHSRP, KIAA2013, KIF11, KIF15, KIF21B, KIF22, KIF2A, KIF2C, KIF4A, KIF5B, KIFC1, KIN, KLC1, KLHDC4, KMT2D, KNL1, KPNA1, KPNA2, KPNA6, KPNB1, KTN1, LAGE3, LANCL1, LANCL2, LAP3, LARP1, LARP4, LARP4B, LARP7, LARS1, LAS1L, LASP1, LCK, LCP1, LDB1, LDHA, LDHB, LEF1, LEMD3, LEO1, LGALS1, LGALS3BP, LGALS9, LGMN, LIG1, LIMD1, LIMS1, LLGL1, LMNB1, LMNB2, LNPK, LOC102724594, LONP1, LPCAT4, LPIN1, LPP, LPXN, LRBA, LRCH3, LRCH4, LRPPRC, LRRC40, LRRC47, LRRC58, LRRC59, LRRFIP1, LSM11, LSM14A, LSM14B, LSM5, LSM7, LSS, LTA4H, LUC7L2, LUC7L3, LUZP1, LY6G6C, LYAR, LYPLA2, LYPLAL1, LYRM7, LYSMD2, MACF1, MACROD1, MACROH2A1, MAD2L1BP, MAEA, MAFG, MAK16, MAP1A, MAP1S, MAP2K1, MAP2K2, MAP2K3, MAP2K4, MAP2K7, MAP4, MAP4K1, MAP4K4, MAP7D1, MAPK3, MAPK9, MAPKAPK2, MAPKAPK3, MAPRE1, MAPRE3, MAPT, MARK3, MARS2, MAT1A, MAT2A, MAT2B, MATR3, MAVS, MBD1, MBD3, MBNL1, MCCC2, MCM2, MCM3, MCM3AP, MCM4, MCM5, MCM6, MCM7, MCMBP, MCTS1, MDC1, MDH1, MDH2, MDN1, ME2, MEAK7, MECR, MED1, MED10, MED15, MED17, MED23, MED27, MED4, MED6, MEPCE, METAP1, METAP2, METTL16, METTL2B, METTL3, MEX3A, MEX3D, MGRN1, MICAL1, MICALL1, MICOS13, MIDEAS, MIF, MIF4GD, MIS18A, MKI67, MKLN1, MKRN3, MLKL, MMAA, MMAB, MMS19, MOB4, MOCS1, MON1B, MORC3, MORF4L2, MOV10, MPHOSPH10, MPHOSPH8, MPI, MPP1, MPST, MRGBP, MRI1, MRPL10, MRPL14, MRPL16, MRPL35, MRPL37, MRPL47, MRPL58, MRPS11, MRPS12, MRPS16, MRPS18A, MRPS18C, MRPS27, MRPS5, MRPS6, MRPS7, MRTFB, MSL1, MSN, MSRB2, MSTO1, MTA1, MTA2, MTCH2, MTFR1L, MTHFD1, MTHFD1L, MTHFD2, MTM1, MTMR12, MTMR6, MTR, MTREX, MVB12A, MVD, MVK, MYBBP1A, MYG1, MYH10, MYH9, MYL12B, MYL6, MYO18A, MYO1B, MYO1G, MYO7B, NAA10, NAA15, NAA30, NACC1, NADK2, NADSYN1, NAMPT, NANP, NAP1L1, NAP1L4, NAPA, NARF, NARS1, NASP, NAT10, NBEAL2, NCAPD2, NCAPD3, NCAPG, NCAPH, NCAPH2, NCBP1, NCK1, NCKAP1L, NCOR1, NDC1, NDC80, NDFIP1, NDRG3, NDUFA2, NDUFA5, NDUFS6, NECAP1, NECAP2, NEDD1, NEK7, NEK9, NEURL4, NFATC2, NFATC2IP, NFATC3, NFKB1, NFKB2, NFU1, NHEJ1, NHERF1, NHERF2, NHLRC2, NHP2, NIFK, NIPBL, NIPSNAP1, NISCH, NIT1, NIT2, NKRF, NME2, NMRAL1, NMT2, NOL10, NOL6, NOL7, NOL9, NOM1, NONO, NOP16, NOP2, NOP56, NOP58, NOPCHAP1, NOSIP, NPEPPS, NPLOC4, NPM1, NPM3, NR2C2AP, NRDE2, NSA2, NSD3, NSDHL, NSF, NSMCE3, NSUN2, NSUN5, NT5DC1, NT5DC2, NTMT1, NTPCR, NUBP1, NUBP2, NUCLEOLIN, NUDC, NUDCD1, NUDCD2, NUDT10, NUDT15, NUDT16L1, NUDT5, NUDT8, NUFIP2, NUMA1, NUP133, NUP153, NUP155, NUP160, NUP205, NUP210, NUP214, NUP35, NUP50, NUP54, NUP58, NUP62, NUP85, NUP93, NUSAP1, NVL, OARD1, OCIAD2, OGA, OGDH, OGFR, OGT, OLA1, OPA1, OPA3, OPLAH, ORC3, ORC5, OSBPL11, OSBPL3, OSBPL8, OSBPL9, OSTC, OTUD5, OTUD6B, OTULIN, OXCT1, P4HA1, P4HB, PA2G4, PABIR2, PABPC1, PABPN1L, PAFAH1B2, PAFAH1B3, PAICS, PAK2, PAK4, PALM2AKAP2, PAPSS1, PARG, PARK7, PARN, PARP1, PARP10, PARVG, PATL1, PAXX, PBK, PBRM1, PCBP1, PCBP2, PCCB, PCIF1, PCK2, PCLAF, PCM1, PCNA, PCYT1A, PCYT2, PDCD11, PDCD2, PDCD2L, PDCD4, PDCD6IP, PDCL, PDF, PDHA1, PDHB, PDIA3, PDIA4, PDIA6, PDK1, PDK3, PDLIM1, PDS5A, PDS5B, PEA15, PEBP1, PEF1, PELO, PES1, PEX11B, PEX19, PFAS, PFKFB2, PFKFB4, PFKL, PFKP, PFN1, PGAM1, PGAM5, PGD, PGK1, PGLS, PGM2, PGM2L1, PGM3, PGP, PGRMC1, PHACTR4, PHAF1, PHAX, PHB1, PHF3, PHF5A, PHGDH, PHIP, PHKA1, PHKB, PHRF1, PI4KB, PIAS1, PIAS4, PIGH, PIK3C2A, PIK3CD, PIK3R1, PIKFYVE, PIN1, PINX1, PISD, PITPNB, PITRM1, PJA2, PKM, PKN1, PLCG1, PLCG2, PLCL2, PLEKHA2, PLEKHA7, PLEKHO2, PLG, PLIN3, PLK1, PLOD3, PLPBP, PM20D2, PMF1, PML, PMPCA, PMPCB, PMVK, PNMA2, PNN, PNO1, PNP, PNPO, POGZ, POLA1, POLA2, POLD1, POLD2, POLD3, POLDIP2, POLDIP3, POLE, POLE4, POLG, POLK, POLR1A, POLR1D, POLR1G, POLR2B, POLR2I, POLR2M, POLR3A, POLR3E, POLRMT, POMP, POP1, POTEJ, PPA1, PPA2, PPAT, PPCDC, PPFIA3, PPHLN1, PPIA, PPIG, PPIL2, PPM1A, PPM1B, PPM1G, PPME1, PPP1CC, PPP1R10, PPP1R18, PPP2CA, PPP2R1A, PPP2R1B, PPP2R2A, PPP2R2D, PPP2R5C, PPP2R5D, PPP3CB, PPP4R2, PPP5C, PPP6C, PPP6R1, PPP6R2, PPP6R3, PQBP1, PRDX1, PRDX2, PRDX3, PRDX4, PRDX5, PRDX6, PREB, PREP, PRIM1, PRKAA2, PRKAR1A, PRKCA, PRKCB, PRKCQ, PRKD2, PRKDC, PRKRA, PRMT1, PRMT2IP, PRMT5, PRPF19, PRPF38A, PRPF38B, PRPF4, PRPF40A, PRPF6, PRPF8, PRPS1, PRPS2, PRPSAP1, PRPSAP2, PRRC2A, PRRC2C, PSAP, PSAT1, PSD4, PSIP1, PSMA1, PSMA4, PSMA6, PSMB10, PSMB2, PSMB7, PSMB8, PSMC1, PSMC2, PSMC3, PSMC4, PSMC5, PSMD1, PSMD10, PSMD11, PSMD13, PSMD14, PSMD2, PSMD3, PSMD4, PSMD6, PSMD7, PSMD8, PSMD9, PSME1, PSME2, PSME3, PSME3IP1, PSMF1, PSMG1, PTBP1, PTBP3, PTCD3, PTGES3, PTK7, PTPN11, PTPN2, PTPN6, PTPN7, PTPRC, PTPRK, PUM1, PURA, PURB, PUS7, PXK, PXN, PYCR1, PYCR2, PYGB, PYURF, QKI, QRICH1, QTRT2, R3HDM1, RAB11FIP1, RAB14, RAB21, RAB2B, RAB3GAP1, RABEP1, RABEP2, RABEPK, RABGAP1L, RABGGTA, RABL6, RAC1, RAC2, RACK1, RAD21, RAD9A, RAE1, RAF1, RALGAPB, RAN, RANBP1, RANBP2, RANBP3, RANBP9, RANGAP1, RAP1B, RAP1GAP, RAP1GDS1, RAPGEF1, RARS1, RARS2, RASA2, RASAL3, RASSF2, RB1, RBBP4, RBBP6, RBBP7, RBL2, RBM12, RBM12B, RBM14, RBM17, RBM19, RBM22, RBM25, RBM33, RBM38, RBM39, RBM42, RBM48, RBM5, RBMXL1, RCAN1, RCC1, RCC2, RCSD1, RDH13, RECQL, REEP5, RELA, REXO4, RFC1, RFC2, RFC3, RFC4, RFC5, RFTN1, RGPD3, RGS14, RHOA, RHOC, RHOG, RHOT1, RIC8A, RICTOR, RIF1, RIGI, RING1, RINL, RIOK2, RIOX1, RIOX2, RIPOR2, RLIG1, RNASEH2A, RNASEH2B, RNASEH2C, RNF113A, RNF114, RNF126, RNF168, RNF181, RNF2, RNF20, RNF213, RNF214, RNF31, RNF40, RNF7, RNGTT, RNH1, RNMT, RNPEP, RO60, ROCK1, ROCK2, RPA2, RPA3, RPAP1, RPAP2, RPL10, RPL10A, RPL11, RPL12, RPL13A, RPL14, RPL15, RPL17, RPL18, RPL18A, RPL22, RPL23, RPL24, RPL27A, RPL28, RPL3, RPL30, RPL32, RPL34, RPL36, RPL36AL, RPL37, RPL4, RPL6, RPL7, RPL7A, RPL8, RPL9, RPLP0, RPLP1, RPN1, RPP30, RPRD1A, RPRD1B, RPRD2, RPS11, RPS12, RPS14, RPS15A, RPS16, RPS17, RPS2, RPS20, RPS21, RPS23, RPS25, RPS26, RPS27, RPS27A, RPS28, RPS29, RPS3, RPS3A, RPS4X, RPS4Y1, RPS5, RPS6, RPS6KA1, RPS6KA5, RPS6KB1, RPS8, RPSA, RPUSD3, RRBP1, RRM1, RRM2, RRP1, RRP12, RRP1B, RRP7A, RRP8, RRP9, RSBN1, RSBN1L, RSL1D1, RSRC2, RTCA, RTF1, RTF2, RTN3, RTN4, RTRAF, RUFY1, RUNX1, RUVBL2, SAAL1, SAE1, SAFB, SAFB2, SAMM50, SAP130, SAP30, SAR1A, SARNP, SARS2, SART1, SART3, SATB1, SBF1, SBNO1, SCAF1, SCAF11, SCAF4, SCCPDH, SCD5, SCFD2, SCML2, SCP2, SCRIB, SCRN1, SDHA, SDHAF3, SDHB, SDR39U1, SEC13, SEC23B, SEC23IP, SEC24C, SEC61A1, SEC61B, SEC63, SENP3, SEPHS1, SERBP1, SETD2, SF1, SF3A1, SF3A3, SF3B1, SF3B3, SF3B6, SFSWAP, SFXN1, SGF29, SGTA, SH2D1A, SH3BP1, SH3GL1, SH3GLB1, SH3PXD2B, SHC1, SHMT1, SHMT2, SIN3A, SIPA1, SIRAL1, SIRT1, SIT1, SIVA1, SIX6, SKA1, SKA3, SKIC2, SKP1, SLBP, SLC12A9, SLC25A1, SLC25A5, SLC25A6, SLC38A1, SLC4A1AP, SLC7A1, SLFN11, SLFN5, SLK, SMAD2, SMAP2, SMARCA4, SMARCA5, SMARCAD1, SMARCB1, SMARCC1, SMARCC2, SMARCD1, SMARCD2, SMARCE1, SMC1A, SMC2, SMC4, SMCHD1, SMG9, SMN1, SMNDC1, SMYD5, SNAP23, SNAPIN, SND1, SNIP1, SNRNP200, SNRNP70, SNRPB, SNRPC, SNRPD2, SNRPE, SNRPF, SNTB2, SNU13, SNW1, SNX1, SNX12, SNX2, SNX27, SNX3, SNX6, SOAT1, SOD1, SON, SORBS3, SORD, SOS1, SP1, SP100, SP110, SPAG7, SPAG9, SPAST, SPCS2, SPG7, SPR, SPTAN1, SPTBN1, SPTBN2, SPTLC1, SPTY2D1, SQSTM1, SRP54, SRP68, SRP72, SRP9, SRPK2, SRPRA, SRPRB, SRRM1, SRRM2, SRRT, SRSF1, SRSF11, SRSF3, SRSF4, SRSF6, SRSF7, SRSF9, SSB, SSBP2, SSBP3, SSRP1, ST13, STAG2, STAMBP, STAMBPL1, STAT1, STAT3, STAT5B, STAU2, STEEP1, STING1, STIP1, STK10, STK17A, STK24, STK26, STK38, STK39, STOML2, STRAP, STRBP, STRIP1, STRN, STRN4, STUB1, STX5, STXBP2, SUCLG1, SUCLG2, SUGP2, SUGT1, SUPT20H, SUPT5H, SUPT6H, SUPV3L1, SURF2, SURF6, SUZ12, SYMPK, SYNE2, TACC1, TACC3, TACO1, TADA3, TAF10, TAF12, TAF4, TAF6, TAF9, TAGLN2, TALDO1, TAP2, TAPBP, TAPT1, TARBP1, TARDBP, TARS1, TASOR, TBC1D10A, TBC1D13, TBC1D15, TBC1D22A, TBC1D24, TBC1D4, TBC1D5, TBC1D9B, TBCA, TBCD, TBCE, TCEA1, TCERG1, TCF12, TCF25, TCF7, TCOF1, TCP1, TDG, TDP1, TDP2, TDRD3, TDRKH, TECR, TELO2, TEPSIN, TFAP4, THAP11, THEM6, THEMIS, THOC1, THOC2, THOC6, THOC7, THUMPD1, THUMPD3, THYN1, TIGAR, TIMELESS, TIMM50, TIPIN, TIPRL, TJAP1, TK1, TKFC, TKT, TLE1, TLE3, TLE5, TLN1, TM4SF4, TM9SF3, TMA16, TMCO6, TMED8, TMEM209, TMIGD2, TMOD3, TMPO, TNFAIP2, TNFAIP3, TNFAIP8, TNPO1, TNPO2, TNPO3, TNRC6B, TNRC6C, TOE1, TOMM40, TOP1, TOP2A, TOP2B, TOPBP1, TP53BP1, TPI1, TPM4, TPP2, TPR, TPRKB, TPT1, TPX2, TRA2B, TRAF2, TRAF3IP3, TRAFD1, TRAPPC12, TRAPPC5, TRAPPC6B, TRIM11, TRIM25, TRIM28, TRIM33, TRIM56, TRIP12, TRIP13, TRIR, TRMT1, TRMT10C, TRMT112, TRMT1L, TRMT2A, TRMT6, TRMT61A, TRNT1, TRPT1, TRUB1, TSEN15, TSLIG2, TSLIG3A, TSLIG3B, TSN, TSPYL5, TSR1, TSR2, TSSC4, TTC1, TTC33, TTC4, TTC5, TTC9, TTF2, TTI2, TTLL12, TUBA1C, TUBA4A, TUBA8, TUBB, TUBB2B, TUBB3, TUBB6, TUBB8, TUBG1, TUBGCP3, TUT7, TWF2, TXLNA, TXLNG, TXN, TXN2, TXNDC12, TXNDC17, TXNDC5, TXNL1, TYMS, U2AF2, U2SURP, UBA2, UBA5, UBA52, UBA6, UBASH3A, UBE2D3, UBE2F, UBE2G1, UBE2G2, UBE2I, UBE2L3, UBE2L6, UBE2N, UBE2O, UBE2R2, UBE2S, UBE2V2, UBE2Z, UBE3A, UBE4A, UBE4B, UBFD1, UBN1, UBQLN4, UBR1, UBR2, UBR4, UBR5, UBR7, UBXN6, UCK2, UCKL1, UFC1, UGP2, UHRF1, UIMC1, ULK1, UNC13D, UNK, UPF1, UPF2, UPF3B, UQCRC1, UQCRC2, URI1, UROD, USF1, USO1, USP10, USP13, USP14, USP15, USP16, USP19, USP22, USP24, USP3, USP34, USP39, USP4, USP47, USP48, USP5, USP7, USP9X, UTP15, UTP18, UTP23, VAPA, VARS1, VASP, VAT1, VAV1, VCP, VCPIP1, VDAC1, VDAC2, VDAC3, VIM, VIRMA, VKORC1, VMA12, VPS11, VPS13C, VPS16, VPS18, VPS26B, VPS29, VPS35, VPS37A, VPS4A, VPS4B, VPS51, VPS52, VRK1, WAC, WAPL, WASF2, WASHC2A, WBP2, WDFY1, WDHD1, WDR1, WDR26, WDR33, WDR37, WDR46, WDR47, WDR55, WDR62, WDR70, WDR73, WDR77, WDR83, WRNIP1, WTAP, XAB2, XIAP, XPNPEP1, XPO1, XPO5, XPO7, XPOT, XPR1, XRCC1, XRCC5, XRN2, XYLB, YARS1, YEATS4, YJU2, YLPM1, YOD1, YRDC, YTHDF2, YWHAE, YWHAG, YWHAH, YWHAQ, YWHAZ, ZAP70, ZBED4, ZBED8, ZBTB7A, ZC3H11A, ZC3H13, ZC3H14, ZC3H15, ZC3H3, ZC3HAV1, ZC3HAV1L, ZC3HC1, ZDHHC18, ZDHHC4, ZFAND5, ZFAND6, ZFP36L2, ZFP91, ZGPAT, ZMYM2, ZMYM3, ZNF217, ZNF326, ZNF346, ZNF428, ZNF48, ZNF512, ZNF592, ZNF609, ZNF709, ZNF771, ZNF8, ZNF830, ZNHIT2, ZNRD2, ZRANB2, ZW10, ZWILCH, ZWINT, ZZEF1

Column: CB-006-D5CB00017C-s003.xlsm-2024_06_03_T2-Mapped_Genes
Genes (141): ACTG1, ACTL6B, ACTR1B, AHCYL1, AKR7A3, ALB, ALDOC, AMMECR1, ANKHD1, ANP32A, AP1B1, AP2A2, ATP6V1B1, B3GNT8, BOD1, CASP3, CBS, CBX3, CCT4, CCZ1, CDK11B, CDK13, CDK2AP2, CELF1, CHD5, CLGN, CLTA, CLTCL1, CUL4B, CYFIP1, DDX19B, DDX39B, DDX3Y, DDX5, DYNLL2, EIF3C, EIF5AL1, ENO3, EZH1, FAHD2A, FAM120C, FLNC, GIT2, GLUD2, GMFB, GRK2, GSK3A, HMGB2, HNRNPA1L2, HNRNPH2, HNRNPLL, KIF4B, KPNA1, KPNA7, LDHAL6A, LUC7L, MAP2K2, MAP2K6, MAPK1, MAPT, MBNL2, METTL2A, MTA3, MTHFD1L, MYH10, MYH11, MYL12A, MYL6B, MYO1A, NAA16, NACC2, NME1, NUDT11, OXSR1, PABPC4, PABPN1, PAK1, PCBP3, PDIA4, PDS5B, PFKFB3, PFKL, PGRMC2, PITPNA, PLS1, PPP2CB, PPP2R1B, PRKAA1, PRKCB, PRRC2A, PYCR1, RAC3, RALYL, RBM23, RDX, RHOA, RHOQ, ROCK2, RPL10L, RPL3L, RPS27L, RPS4Y2, RPS6KA3, SAFB2, SATB2, SHMT1, SLC25A4, SLC25A6, SLFN13, SMARCA2, SMARCC2, SNRPN, STK10, STK38L, STRBP, SYNCRIP, TAF9B, TCEA2, TLE4, TLN2, TNPO2, TOP2B, TSLIG3A, TUBA1B, TUBB2A, TUBG2, TXLNA, TXNDC5, U2AF1, UBA1, UBE2D2, UCHL3, UHRF2, USP27X, USP51, USP8, USP9Y, VAV3, ZFP36L1, ZNF564, ZNF627

Column: CB-006-D5CB00017C-s003.xlsm-2024_06_11_JOC1-Mapped_Genes
Genes (162): ACTB, ACTL6B, ACTN4, ACTR1B, AHCYL2, AKR7A3, ALB, ALDOC, ANKHD1, ANP32A, AP1B1, AP2A2, ARL8B, ARPC1A, ATP1A2, ATP2A3, B3GNT8, BOD1, CAMK2B, CASP3, CBS, CBX5, CCT4, CCZ1, CDK11A, CDK2AP2, CELF2, CHD5, CLTA, CLTCL1, CREBBP, CUL4B, CYFIP1, DDX19B, DDX39B, DDX3Y, DDX5, DNAJB4, DYNC1LI2, EIF1B, EIF3C, EIF4G3, EIF5AL1, ENO3, EZH1, FAHD2A, FLNC, FMNL2, GIT2, GLUD2, GMFB, GNAI1, GNAL, GNPDA2, GRK3, GSK3A, GSPT1, HMGB1, HNRNPA1L2, HNRNPH2, HNRNPLL, HPCA, HSPA4L, IL2, KDM5D, KIF4B, KPNA1, KPNA7, LUC7L, MAP2K1, MAP2K6, MAPK1, MAPT, MBNL2, MIA2, MINK1, MTA3, MTHFD1L, MYH10, MYH11, MYL12A, MYL6B, MYO1D, MZT2A, NAA16, NACC2, NCK2, NME1, NUDT11, OXSR1, PABPN1, PAK1, PARD3B, PCBP3, PDIA4, PDS5B, PITPNA, PLS1, PLS3, POM121, PPP2CB, PPP2R1B, PPP2R2B, PRKAA2, PRKCB, PRRC2A, PUM2, RAB3IL1, RAC1, RALYL, RBM23, RDX, RHOC, RHOQ, RNF2, ROCK2, RPL10L, RPL3L, RPS27L, RPS4Y2, RPS6KA3, RRAGD, SAFB2, SATB2, SEC24D, SHMT1, SLC25A4, SLC25A6, SLFN13, SMARCA2, SMARCC2, SNRPN, SRSF6, STK10, STK38L, STRBP, SYNCRIP, TBPL2, TCEA2, THBS2, TLK1, TLN2, TOP2B, TPM2, TSLIG3A, TUBA1B, TUBB2A, TUBB4A, TUBG2, TWF1, TXLNG, TXNDC5, U2AF1, UBA1, UBE2D2, UCHL3, USP27X, USP51, USP8, USP9Y, VAV3, ZNF709
